Paper: PMC11401088
Gene lists read by software from the paper's tables and supplementary files (Rummagene). Names were converted to human gene symbols, whatever the organism studied; row order is not kept.

Column: mmc3.docx-0-Gene
Genes (7): TLR4, NLRC4, SIRPA, ZEB2, GAPDH, LAPTM5, FGR
